Source: Rummagene, which extracts columns of genes from supplementary tables. Genes are given as human symbols even where the study used another organism, and not in the table's order.

Genes (31): LOXL1, POSTN, HGF, FN1, DES, EMILIN1, COL8A1, COL1A2, LRRC15, MMP9, LUM, RGS5, COL10A1, COL4A1, IL6, ACTA2, VIM, FAP, PDPN, MMP11, COL11A1, COL16A1, COL1A1, CD274, TAGLN, MMP2, VEGFA, MMP3, COL14A1, TNC, ICAM1
Column: 13046_2025_Article_3633.nxml-Table_1-abbreviation

Paper: PMC12882138
